Paper: PMC3100659
Source: Rummagene, which extracts columns of genes from supplementary tables. Genes are given as human symbols even where the study used another organism, and not in the table's order.

Column: v1.xml-Table_1-Mammalian_miR-133Targets
Genes (7): HCN2 PTBP2 KCNQ1 SRF KLF15 TGFB1 CCN2
